Gene lists read by software from the paper's tables and supplementary files (Rummagene). Names were converted to human gene symbols, whatever the organism studied; row order is not kept.

Genes (12): ADRB2, ALDH1A1, FEN1, GBA1, IDH1, KAT2A, MAPK1, OPRK1, PKM, PPARG, TP53, VDR
Column: ci4c01014.nxml-Table_4-Unnamed_0

Genes (6): ADRB2, ALDH1A1, FEN1, GBA1, IDH1, KAT2A
Column: ci4c01014_si_001.pdf-8-Scoring

Paper: PMC11815853
